Paper: PMC12476798
Gene lists read by software from the paper's tables and supplementary files (Rummagene). Names were converted to human gene symbols, whatever the organism studied; row order is not kept.

Column: wjsc-17-9-105896.nxml-Table_4-Antibody
Genes (5): SOCS3, IL10, IL6, STAT3, JAK2
